Gene lists read by software from the paper's tables and supplementary files (Rummagene). Names were converted to human gene symbols, whatever the organism studied; row order is not kept.

Genes (6): RTEL1, IRF8, MCM4, GINS1, GINS4, MCM10
Column: 12985_2024_Article_2287.nxml--NKD_type
Caption: 3. Notably, genes such as GATA binding domain protein 2 (GATA2), maintenance complex component **4**  Several PID disorders with altered NK cell function and subsequent viral infection susceptibilityIL2RG/JAK3IL2RAIKBKGIKBKBCTLA4LYSTSH2D1AXIAPITKPRF1/UNC13D/STX11/STXBP2AP3BP1/BLOC1S6WASWIPF1RASGRP1DOCK8CARMIL2/RLTPRCD40LG

Genes (13): IKBKB, WIPF1, CD40LG, CTLA4, IL2RA, RASGRP1, WAS, ITK, LYST, SH2D1A, XIAP, DOCK8, IKBKG
Column: 12985_2024_Article_2287.nxml--Gene_mutation

Paper: PMC10785350
